Gene lists read by software from the paper's tables and supplementary files (Rummagene). Names were converted to human gene symbols, whatever the organism studied; row order is not kept.

Genes (10): GBP1, HERC5, IFI44, IFI44L, IFIT3, IFIT5, ISG15, OAS1, RSAD2, RTP4
Column: fimmu-13-1013322.nxml--Gene_ID
Caption: with the PPI network using a k-means clustering algorithm to obtain the same results. **Tables 3**  Information of the top 10 hub genes in GSE93272IFI44LISG15OAS1RSAD2GBP1HERC5IFI44RTP4IFIT3IFIT5

Paper: PMC9520788
